Gene lists read by software from the paper's tables and supplementary files (Rummagene). Names were converted to human gene symbols, whatever the organism studied; row order is not kept.

Genes (863): ABCA1, ACACA, ACOT11, ACTL8, ACTRT2, ACVR2A, ACVR2B, ADAMTSL1, ADGRB3, ADGRL2, ADGRL3, ADGRV1, ADRB1, AGAP1, AGAP3, AGBL4, AHDC1, AJAP1, AKT3, AKTIP, ALDH1A2, AMER2, ANGPT1, ANK1, ANKFN1, APBB1, APP, AQR, ARB2A, ARHGAP15, ARHGAP23, ARID1A, ARID5B, ARK2C, ARL14EP, ARRDC4, ASCL1, ASPA, ASTN2, ASXL1, ASXL3, ATG16L1, ATG4C, ATOH8, ATOSB, ATP5MC2, ATP5MC3, ATRN, ATRNL1, ATXN1, ATXN7L2, AUTS2, BARHL2, BBX, BCAS3, BCL11A, BCL11B, BCL2L1, BHLHE22, BHLHE41, BMP2, BNC2, BORA, BRD2, BTRC, BUB3, BUD13, C1D, C1QL1, CACHD1, CACNA1A, CACNA1G, CACNA1S, CACNA2D1, CACNG4, CADM1, CADM2, CADPS, CADPS2, CALCOCO1, CALD1, CAMKMT, CAMKV, CAP2, CASZ1, CBLN1, CCDC117, CCDC39, CCN2, CCND2, CCNL1, CD34, CDC27, CDC6, CDCA7, CDH2, CDH8, CDK5RAP3, CDK6, CELF3, CELF4, CELSR2, CEP128, CERCAM, CETN3, CHD5, CHSY3, CHTOP, CIRSR, CKAP4, CLDN14, CLINT1, CLK2, CLK4, CNOT1, CNTFR, COG5, COMTD1, CRAT, CREBZF, CREM, CSMD3, CSNK2B, CTCF, CTNNA2, CUX2, CXXC5, CYP26B1, DAB1, DACH1, DAND5, DAZAP1, DBX1, DCAKD, DCC, DCTPP1, DCUN1D1, DDN, DDX3X, DEDD2, DES, DHRS3, DHX30, DHX35, DIPK2A, DLG2, DLL4, DLX1, DLX2, DLX6, DMBX1, DMD, DMRTA2, DMTF1, DNAJA4, DNAJC22, DONSON, DPF3, DPH6, DPYSL2, DRGX, DSCAML1, DTNA, DUSP10, DUSP6, DYRK1A, EBF1, EBF3, EDN3, EEF2K, EFEMP1, EFNA5, EGFLAM, EGLN3, EGR2, EGR3, EHBP1, EHMT2, EIF1B, EIF3H, EIF4A2, EIF4G1, EIF4G2, ELAVL4, EMX2, EN1, EN2, EPB41, EPCAM, EPHA4, EPHA5, EPHA7, EPHB2, ERC2, ERI3, ESRP1, ESRRG, ETAA1, ETNK1, EVX1, EVX2, EYA4, FAF1, FAM120B, FAM169A, FAM219A, FAM78B, FANCL, FAXC, FBLN1, FBXL7, FBXO33, FEM1B, FERMT2, FEV, FEZ1, FEZF1, FGF14, FGF8, FGF9, FGFR2, FGR, FIGN, FMNL2, FN1, FOXA1, FOXA2, FOXB1, FOXC1, FOXD2, FOXD3, FOXG1, FOXH1, FOXN1, FOXP1, FOXP2, FOXP4, FRMD5, FZD1, GABRA1, GABRB2, GALNT13, GALNT5, GAP43, GAS1, GATA3, GBX2, GDF6, GDNF, GGT7, GIGYF2, GLI1, GLIS1, GLP1R, GLYCTK, GNAI2, GORAB, GPAT3, GPATCH2, GPC5, GPD2, GPR173, GRAMD1B, GRB14, GREM1, GRHL2, GRIK2, GRM8, GRWD1, GSDMC, GSX1, GSX2, GTF2H4, GTSF1L, HABP2, HAND1, HAND2, HCN1, HERC1, HGF, HHIP, HIC1, HIF1AN, HIVEP2, HIVEP3, HMX3, HNF1B, HNF4G, HNRNPA3, HNRNPH2, HNRNPLL, HOXA10, HOXA11, HOXA13, HOXA5, HOXA7, HOXA9, HOXB2, HOXB3, HOXB6, HOXB9, HOXC4, HOXC5, HOXC6, HOXC9, HOXD8, HRH4, HS6ST3, HSH2D, HTR4, HUNK, ID4, IFIH1, IGDCC4, IGF2BP3, IGFBPL1, IGSF9B, IKZF4, INHBA, INSC, INSIG2, INSM1, INVS, IRS1, IRX2, IRX3, IRX5, ISL1, ISLR2, ITGA3, ITIH4, ITPRID1, JPH4, KAT6B, KAZN, KBTBD8, KCNC4, KCNG3, KCNH1, KCNH8, KCNIP1, KCNK3, KCNK9, KCNMA1, KCNN2, KCNQ4, KCNS3, KCNU1, KCTD15, KDM8, KHDRBS2, KIAA0825, KIF3C, KIF5C, KIRREL3, KIZ, KLF5, KLF7, KLHL1, KLHL14, KLHL20, KLHL29, LARP1, LBX1, LCTL, LDAH, LDLRAD4, LEF1, LGI1, LGI2, LGR4, LHFPL4, LHX1, LHX2, LHX6, LHX8, LHX9, LIN28A, LIN28B, LIN54, LIN7A, LINGO1, LMBR1L, LMO1, LMO4, LMX1B, LOXL1, LRMDA, LRP1, LRP12, LRP1B, LSAMP, LSM14B, LTBP1, LTBP3, LURAP1L, LYVE1, MACROD1, MAF, MAFA, MAFB, MAGI1, MAML2, MAP2K5, MAP4K4, MAPKAP1, MAPRE2, MARCHF4, MARCKS, MASP1, MAX, MB21D2, MBIP, MBNL2, MCTP2, MDFIC, MECOM, MED13, MED13L, MEF2C, MEF2D, MEIS1, MEIS2, MELK, METAP1D, MEX3A, MGMT, MGST1, MICALL2, MITF, MKI67, MMP9, MMS22L, MN1, MNX1, MPPED2, MRPS9, MRRF, MRTFB, MSANTD1, MSRB3, MSX1, MSX2, MXI1, MYCN, MYF6, MYH7, MYNN, MYO18A, MYO1D, MYOCD, MYOT, NAA30, NAPSA, NAV1, NAV2, NBEA, NCAM1, NCKAP1, NCOA2, NCR2, NDFIP2, NDUFB9, NDUFS4, NEDD1, NEGR1, NEUROD1, NEUROD2, NEUROG2, NFE2L1, NFIA, NFIB, NFYC, NIPBL, NKAIN2, NKX2-1, NKX2-2, NKX2-5, NKX6-1, NLGN2, NLK, NNT, NOCT, NOG, NOL4L, NOVA1, NPAS3, NQO1, NR1I2, NR2E1, NR2F1, NR2F2, NR4A2, NR5A1, NR5A2, NR6A1, NRG2, NRN1, NRXN1, NRXN3, NSD3, NUAK1, NUP214, NXPE4, NXPH4, OGT, OLA1, OLFML1, OLIG3, OMA1, ONECUT1, ONECUT2, OSR1, OSR2, OTP, OTX1, OTX2, OVOL2, PALLD, PAM, PAPOLA, PAPPA, PARD3B, PARP6, PAX2, PAX3, PAX5, PAX6, PAX7, PAX9, PBX1, PBX3, PCDH1, PCDH7, PCDH9, PCDHGA4, PCK2, PDE4D, PELI2, PEX14, PHC3, PHF14, PHF20L1, PHOX2B, PHYHIPL, PIAS1, PIGV, PIK3C3, PIK3R1, PITX2, PKHD1, PKN2, PKNOX1, PLCB1, PLCL1, PLEKHA1, PLEKHA3, PLPPR4, PLXNA2, PLXNA4, PMFBP1, POLDIP2, POLG, POLR3A, POU2F1, POU2F3, POU3F1, POU3F2, POU4F1, POU4F3, POU6F2, PPFIA2, PPP1R1B, PPP1R9A, PPP2R2B, PRDM12, PRDM13, PRDM16, PRDM6, PRDM8, PRKAA2, PRKAB1, PRLHR, PRMT9, PROX1, PRPH, PRR7, PRRX1, PSAT1, PSD2, PSMB5, PSMD7, PSPC1, PTP4A2, PTPN5, PTPRC, PTPRD, PTPRG, PTPRN2, PTPRT, PTPRU, PUM2, PURA, PURG, R3HDM1, RAB6A, RABAC1, RAD51B, RAD54B, RALGAPA1, RALGAPA2, RANBP17, RANBP9, RAP1GAP, RAP2B, RARB, RASAL2, RASEF, RBBP8, RBFOX2, RBM39, RBM45, RBMS1, RELL2, RERE, RFTN2, RFX4, RGS7BP, RHBG, RHOT1, RIMS1, RIMS2, RND3, RNF144A, RNF220, RNF43, ROBO1, ROBO2, RRAGC, RSBN1, RSF1, RSRC1, RUFY3, RUNDC3A, RUNX1T1, RUNX2, RWDD3, SALL1, SALL3, SAMD5, SATB1, SATB2, SCML4, SCRT2, SCUBE3, SDK2, SELENOF, SEMA3A, SEMA5B, SERP2, SERTAD2, SERTAD4, SETD1B, SF1, SFRP2, SGIP1, SGSM2, SH3PXD2B, SHC3, SHISA9, SHISAL2A, SHISAL2B, SHMT2, SHOX2, SIM1, SIX1, SIX2, SIX3, SIX4, SKAP1, SKI, SKIDA1, SLC22A15, SLC24A2, SLC30A5, SLC35B3, SLC35F3, SLC35F4, SLC35H1, SLC4A3, SLC6A9, SLF2, SLIT2, SLITRK1, SLITRK5, SMAD2, SMAD7, SMOC1, SMTN, SMUG1, SNX10, SNX17, SNX22, SNX24, SNX31, SOBP, SON, SOX12, SOX13, SOX2, SOX21, SOX5, SOX6, SOX9, SP1, SP3, SP4, SP8, SP9, SPAG9, SPOCK2, SPRED2, SPRY4, SPRYD3, SPTB, SRF, SRPK2, SRSF10, SRSF11, SRSF5, SRSF6, SRSF7, ST18, ST8SIA3, STAG1, STARD10, STEAP2, STRBP, STXBP6, SYT6, SZRD1, TAF4B, TARDBP, TBC1D5, TBCA, TBR1, TBX15, TBX18, TBX3, TBX4, TCF15, TCF4, TCF7, TCF7L2, TEAD1, TENM2, TENM4, TENT5A, TES, TFAP2A, TFAP2B, TFAP2C, TFEC, TGFBI, TGM3, THRA, THRB, THTPA, TJP1, TLE1, TLE4, TLX1, TLX3, TMEM121B, TMEM218, TMPO, TMUB2, TNRC6A, TNRC6B, TOX2, TP63, TRA2B, TRIM71, TRIM8, TRIP4, TRPC3, TRPS1, TRPV4, TSC22D2, TSHZ1, TSHZ3, TSPAN9, TTC34, TTLL7, TUBGCP3, TUSC1, TWIST1, TXNDC11, TXNL1, TYW3, UBE2Q1, UBE4A, UBR4, UBR5, UNC5A, UNC5D, UNC79, UNC80, UNCX, UPF2, URI1, USP25, VASH1, VAX1, VCAN, VCPIP1, VGF, VRK1, VRK2, VSNL1, VTI1A, WDR7, WLS, WNT1, WNT11, WNT3, WNT5A, XPO7, YLPM1, YPEL4, YTHDC1, YTHDF1, ZBTB16, ZBTB20, ZBTB7B, ZCCHC7, ZDHHC14, ZEB2, ZFHX2, ZFHX3, ZFHX4, ZFP64, ZFPM2, ZIC1, ZIC2, ZIC5, ZNF217, ZNF281, ZNF423, ZNF462, ZNF507, ZNF521, ZNF536, ZNF574, ZNF608, ZNF609, ZNF618, ZNF644, ZNF703, ZNF804A, ZNRF1, ZRANB2, ZSWIM6
Column: 41467_2021_27754_MOESM3_ESM.xlsx-Data_1_Top_CpGs_EWAS_age-SYMBOL
Caption: The mammalian methylation array contains 3**1**  Supplementary Data 1-10

Genes (215): ABCA1, ACTRT2, ADGRL3, AGBL4, AMBRA1, ANKFN1, ANXA1, AP1G2, ARHGAP15, ARK2C, ARL14EP, ASXL3, ATG4C, ATOSB, ATP11B, BCAS3, BCL11A, BCL11B, BCOR, BMP2, BNC2, CALCOCO1, CASZ1, CCDC28A, CCDC39, CCN2, CDH23, CDK5RAP3, CELF4, CHD7, CLCN6, CLINT1, CNKSR2, CNOT1, COMTD1, CREM, CUX2, CYP26B1, DACH1, DBX1, DDX17, DLG2, DLG3, DMBX1, DMD, DNAJC22, DNM1, DRGX, DSCAML1, DTNA, DTNB, DUSP10, EBF1, EGR3, EML5, ETAA1, FAM219A, FANCL, FAR1, FBLN1, FERMT2, FEZ1, FIGN, FMNL2, FNBP1L, FOXD2, FOXD3, FOXP2, GALC, GATA3, GBX2, GNA12, GORAB, GPC3, GPD2, GRAMD1B, GRID2, GSX2, HAND1, HIF1AN, HMX3, HNF4G, HNRNPA3, HOXA11, HOXB2, HOXB3, HOXB6, HOXB8, HOXC4, HOXC5, HOXC6, IGF2BP3, INSC, IRX1, IRX5, ITPRID1, KCNB2, KIZ, LARP1, LDAH, LDB2, LHFPL4, LHX2, LMO1, LRRC7, LSAMP, LTBP4, MAF, MAFB, MAGI1, MAPK4, MAPKAP1, MCTP2, MECOM, MED12, MEF2C, MEIS1, MGST1, MIOS, MKI67, MMS22L, MPPED2, MRPS9, MSX1, MYCN, MYO1D, NCR2, NDUFS4, NEUROD2, NFASC, NFIA, NFIB, NFIX, NPAS3, NR2F2, ONECUT2, OTP, OTX2, PALLD, PARVA, PAX2, PBX3, PCDH9, PHF14, PKN2, PLEKHA6, PLXNA4, POU2F1, PRDM16, PROX1, PRR7, PSAT1, PSMD7, PTCH1, PTPRD, PURA, RABAC1, RAD54B, RALGAPA2, RARB, RARG, RASEF, RHOT1, RNF220, RUNX1T1, RWDD3, RXRA, SALL1, SGSM2, SHISA9, SKAP1, SLC24A2, SMUG1, SNAP25, SORCS3, SOX5, SOX6, SP8, SPRYD3, TAF4B, TBC1D5, TBX18, TBX2, TCF4, TCF7L2, TENM2, TFAP2B, TMCO5A, TNR, TOX, TOX2, TRIQK, TRPS1, UNC80, USP25, VAX1, VRK2, VSNL1, WDTC1, WLS, WNT5A, WWTR1, YLPM1, ZBTB1, ZEB2, ZFHX2, ZFHX3, ZFP64, ZFPM2, ZNF207, ZNF521, ZNF536, ZNF608, ZNF618, ZNF703
Column: 41467_2021_27754_MOESM3_ESM.xlsx-Data_4_Castration_DNAm_aging-SYMBOL
Caption: The mammalian methylation array contains 3**1**  Supplementary Data 1-10

Genes (113): ADAMTS6, AKAP6, AMER2, ARID3C, ARX, ATP5MC2, BCL2, BHLHE22, BIN3, CAAP1, CADM1, CADPS, CAMKV, CASZ1, CDC6, CDX2, CERCAM, CHD9, CXXC5, DACH1, DDX5, DENND1A, DLL4, DLX1, DLX2, DMBX1, EBF3, EML2, EMX2, EVX2, FGF8, FRMPD3, GBX2, GNG4, GRM4, GTSF1, HIC1, HOXC13, HOXC6, HOXC9, JARID2, KCNC4, KCNU1, LBX1, LHFPL4, LHX2, LIN28B, LMO1, LRMDA, LTBP3, MAST4, MBNL1, MDGA2, MECOM, MEIS1, MEIS2, NAA11, NBEA, NDST1, NEUROD2, NEUROG2, NFIA, NLGN2, NPAS4, NR2E1, NR2F2, OTX1, PAX7, PCDH1, PLEKHA1, PLPPR2, PPP1R1B, PRDM1, PRDM8, PRPH, RABAC1, RBM39, RBMS1, RELL2, RNF220, ROBO3, SALL1, SGSM2, SIX3, SKAP1, SKIDA1, SKOR1, SLC17A6, SLC4A3, SMG6, SOX14, SOX2, SP8, SP9, SUFU, TANK, TARDBP, TBCA, TBR1, TBX4, TCF4, TFAP2B, TFEC, TLE3, TMEM161B, TRPS1, UNCX, VAX1, ZBTB7B, ZEB2, ZFPM2, ZNF423, ZNF516
Column: 41467_2021_27754_MOESM3_ESM.xlsx-Data_5_Top_CpG_EWAS_castration-SYMBOL
Caption: The mammalian methylation array contains 3**1**  Supplementary Data 1-10

Genes (581): ABCA1, ABCC4, ACACA, ACBD6, ACIN1, ACTN1, ACTRT2, ACVR2A, ADCYAP1, ADGRB2, ADRB1, AGBL4, AGO4, AHDC1, AKT3, AKTIP, ALOX5, AMMECR1, ANK1, ANK3, ANKH, ANO4, ANXA6, AP3B1, APPL2, AQR, ARAP3, ARB2A, ARF6, ARFIP2, ARHGAP15, ARHGAP23, ARHGAP35, ARID4A, ARL4C, ASCL1, ASIC4, ASPA, ASS1, ASXL3, ATG9A, ATP5MC2, AUTS2, AZIN1, BARHL2, BCAT1, BCL11A, BCL6, BCL9, BCOR, BDNF, BEND3, BHLHE22, BHLHE41, BNC2, BRD2, BRPF1, BTRC, C2CD5, CAAP1, CACNA1D, CACNA1E, CACNA1I, CACNA2D2, CACNG4, CADM1, CADM2, CADPS2, CALCOCO1, CAMKMT, CASZ1, CCDC117, CCN2, CCNL2, CD34, CDH7, CDH8, CDYL, CELF1, CELF2, CELF4, CHCHD7, CHIC2, CLK3, CLPB, CNOT11, CNOT6L, CNTNAP2, COMMD7, CPEB4, CRAT, CREBRF, CRH, CRK, CRYBA4, CSMD2, CSMD3, CSNK1G3, CSNK2B, CTCF, CTNNA2, CYLD, DACH1, DBX1, DDX17, DENND1A, DERA, DGKH, DHX35, DIAPH3, DIPK2A, DKK3, DLG2, DLGAP4, DLX2, DMBX1, DMTF1, DNM3, DOC2A, DOCK9, DOK6, DONSON, DPYD, DTX3, DUSP6, DVL3, E2F3, EBF1, EBF2, EBF3, EFEMP1, EGR3, EIF4E3, ELK3, EML5, EN1, ERI3, ESRRG, ESYT3, ETAA1, EVX1, EVX2, EXOSC9, FAM181B, FAM204A, FAM219A, FAM227B, FANCL, FBXL16, FBXO33, FERMT2, FEZF1, FGF8, FGF9, FHL1, FIGN, FOSB, FOSL2, FOXC1, FOXD2, FOXD3, FOXG1, FOXN3, FOXO6, FOXP1, FOXP2, FOXP4, GABPB1, GALNT12, GAREM2, GATA2, GATA3, GFI1, GK2, GLRA1, GNA13, GPC5, GPHN, GPR143, GRAMD1B, GRB14, GRIA2, GRIN2B, GRIN3A, GRM1, GSE1, GSX1, GSX2, GTF2A1, GTSF1L, GUCA2B, HAND1, HAND2, HDAC9, HELT, HEPHL1, HERC1, HES1, HES7, HHIP, HIC1, HIF1AN, HIPK1, HMX2, HMX3, HNRNPA3, HNRNPDL, HOXA10, HOXA11, HOXA7, HOXA9, HOXB3, HOXB4, HOXB5, HOXB8, HOXB9, HOXC10, HOXC11, HOXC12, HOXC4, HOXC5, HOXC6, HOXC8, HS6ST3, HTRA2, ID3, ID4, IFNGR1, IGDCC3, IGF2BP2, IGSF9B, IKZF2, IKZF4, IL1RAPL1, IL20RB, INSC, IRF2BP2, IRS1, IRS2, IRX5, ISL1, ISX, JAG2, JARID2, JPH3, KAZALD1, KCNA3, KCNA6, KCNK5, KCTD12, KCTD15, KDM3B, KDM6A, KIAA1958, KIF21A, KIF2A, KIFC1, KLHL14, KSR2, LAMP2, LASP1, LHFPL4, LHX2, LHX5, LHX6, LIN28A, LIN54, LINGO1, LMO1, LMO4, LNPK, LPXN, LRMDA, LRP1B, LRRC41, LRRIQ3, LTBP3, MAF, MAFF, MAML3, MAP2K6, MAP4K4, MAPKAP1, MBIP, MDFIC, ME3, MECOM, MECP2, MEF2C, MEF2D, MEIS1, MEIS2, METAP1, MEX3B, MGMT, MGST1, MID1, MIPOL1, MITF, MKI67, MKLN1, MMP9, MMS22L, MN1, MON2, MOSPD3, MRM1, MRPS9, MSANTD1, MSI2, MSL2, MSX1, MTMR4, MUTYH, MYCL, MYCN, MYO1D, NAA11, NAA30, NCKAP1, NCOA1, NCR2, NDST1, NDUFS4, NEUROD1, NEUROD2, NEUROG2, NF1, NFIA, NHLRC1, NIPBL, NKX2-3, NKX3-2, NKX6-1, NLGN3, NONO, NOVA1, NPAS3, NPEPL1, NPTN, NR1D1, NR2E1, NR2F1, NR2F2, NR2F6, NR3C2, NR6A1, NRBF2, NRXN1, NRXN3, NSRP1, NTM, NTRK3, NUCKS1, NUDT12, NUF2, NUMA1, OARD1, OGT, OPCML, OSBPL10, OTP, OTUD7A, OTX1, P4HA2, PARP6, PARVA, PAX2, PAX5, PAX7, PBX1, PBX3, PCBP1, PCDH7, PCDH9, PCDHGA4, PCOLCE, PDK4, PER1, PEX14, PHC2, PHC3, PHF12, PIK3C3, PITX2, POLA1, POLG, POMC, POU2F1, POU3F1, POU4F1, POU4F2, POU6F1, PPFIA2, PPM1B, PPP1R9A, PPP2R2B, PRDM13, PRDM16, PRDM6, PRKAB1, PRKD1, PRMT3, PRR16, PRR7, PSD2, PSMB7, PSMC6, PSME3, PTBP2, PTPRD, PTPRF, PTPRG, PURA, RAB11FIP1, RABAC1, RAD21L1, RAD51B, RAD54B, RALGAPA1, RARB, RBBP8, RBM6, RCN1, RERE, RGMA, RHBDF1, RHBG, RHOB, RHOT1, RIMS2, RNF220, RORA, RPS6KA3, RPS6KC1, RRAGC, RUNX1T1, RUNX2, RWDD3, RYBP, SALL1, SALL3, SATB2, SF1, SF3B1, SHANK2, SHC3, SHISA9, SHMT2, SHOX2, SIX1, SKOR2, SLC25A12, SLC25A21, SLC30A1, SLC35B3, SLC39A7, SLC4A10, SLC7A8, SLF1, SLF2, SMAD2, SMARCA2, SMTN, SMUG1, SNED1, SNX31, SNX5, SON, SOX12, SOX2, SOX4, SOX6, SP1, SP5, SP8, SPESP1, SPOCK2, SPRED1, SPRED2, SPSB4, SRPK2, SYN1, SYT7, TAF3, TAF4B, TANC2, TARDBP, TBC1D5, TBCA, TBR1, TBX18, TBX2, TCF4, TCF7L2, TEAD1, TFAP2A, TFEC, TLE3, TMEM121B, TMEM198, TMEM218, TMEM39A, TMEM53, TMEM63B, TNRC18, TNRC6A, TOX4, TRIB2, TRIM8, TRIM9, TRIP12, TRIP4, TRPS1, TSC22D2, TSHZ3, TSPAN9, TUBGCP3, TXNDC16, UBAP2L, UBE4A, UCP1, UNCX, UNK, VCAN, VGF, VPS13B, VRK1, VRK2, VSNL1, VSX2, VTI1A, VWA3A, VWC2, VWC2L, WAC, WAPL, WBP2, WLS, WNT1, WNT3, WRAP53, XPR1, YAP1, YPEL3, ZBTB1, ZBTB10, ZBTB16, ZBTB20, ZBTB39, ZBTB40, ZBTB47, ZBTB7B, ZC3H12A, ZEB2, ZFHX3, ZFHX4, ZFPM2, ZIC1, ZIC3, ZIC4, ZIC5, ZMIZ1, ZMYND8, ZNF282, ZNF423, ZNF451, ZNF462, ZNF507, ZNF521, ZNF536, ZNF608, ZNF629, ZNF644, ZNF654, ZNF687, ZNF703, ZNF827, ZSWIM3, ZSWIM6, ZSWIM8
Column: 41467_2021_27754_MOESM3_ESM.xlsx-Data_10_Clocks-SYMBOL
Caption: The mammalian methylation array contains 3**1**  Supplementary Data 1-10

Paper: PMC8748428
